Paper: PMC4162962 (part 4 of 6)
Gene lists read by software from the paper's tables and supplementary files (Rummagene). Names were converted to human gene symbols, whatever the organism studied; row order is not kept.

Column: 12864_2014_6433_MOESM14_ESM.xls-Sheet1-Unnamed_10
Genes (1053): AAMP AARS2 ABCA10 ABCA13 ABCA9 ABCB7 ABCC4 ABCC9 ABCD1 ABCG5 ABI1 ACAD10 ACAD8 ACADVL ACLY ACOT13 ACOT7 ACP3 ACP5 ACSM5 ACTR1A ACYP1 ADA ADAM7 ADAM9 ADAMTS1 ADAMTS6 ADCK5 ADD1 ADD2 ADGRF1 ADGRG1 ADGRV1 ADK ADNP2 ADRM1 AFF4 AGA AGAP3 AGL AGO4 AGPAT3 AGRN AHI1 AIF1L AIFM1 AK1 AKAP8L AKR1A1 AKR1D1 ALAD ALDH3A2 ALG10 ALG8 ALKBH2 ALKBH4 ALOX15 AMACR AMHR2 AMIGO3 AMZ2 ANAPC13 ANAPC5 ANAPC7 ANGPT2 ANKH ANKRD10 ANKRD27 ANKRD34C ANKS1A ANKS3 ANP32A ANXA11 ANXA4 AOX1 AP1S1 AP2B1 AP5Z1 APBA2 APBB3 APH1A APLP2 APOA1 AQP4 AQP9 ARAF ARB2A AREL1 ARF5 ARF6 ARFGAP1 ARHGAP1 ARHGAP9 ARHGEF4 ARID3A ARMC3 ARRB2 ARRDC1 ARRDC4 ASAP1 ASB6 ASCC1 ASCL2 ASL ASPSCR1 ATG9B ATP1B4 ATP5MC1 ATP6V0B ATP6V0C ATP6V1B1 ATP6V1G2 ATP6V1G3 ATP6V1H ATP8A2 ATPAF2 AVEN AXDND1 B3GLCT B3GNT4 B4GALNT2 B4GALT3 BCAM BCAS4 BECN1 BEND7 BEST1 BFAR BICRA BICRAL BIN1 BIRC6 BLTP2 BLTP3B BOD1L1 BOLA2B BPIFA1 BPIFB1 BRSK1 BRSK2 BTN2A1 C1GALT1 C5AR2 CA4 CA5B CABIN1 CABYR CACNA1C CACNB2 CADM1 CALR CAMKMT CAMKV CAP1 CAPN11 CARD10 CAVIN4 CBS CC2D2A CC2D2B CCDC22 CCDC25 CCDC8 CCDC93 CCN1 CCNJ CCNT1 CD1A CD27 CD63 CDC42EP1 CDC45 CDH9 CDHR4 CDK5RAP3 CDKAL1 CDNF CDON CEP89 CFAP43 CFDP1 CHCHD1 CHD6 CHDH CHGA CHRM3 CHRNA2 CHRNE CIAO1 CIDEA CLASP1 CLMP CMBL CNN2 CNNM3 CNOT12 CNTN4 COG2 COG4 COL12A1 COL18A1 COL4A1 COL4A5 COL6A6 COMMD2 COPS4 COQ9 CORO1B CORO2A CORO6 CORO7 COX4I1 CREB3 CREG2 CRIPTO CROCC CRP CRYBG2 CSAD CSMD1 CTC1 CTNNA2 CTNNBIP1 CTSH CTSL CWH43 CXXC1 CXXC5 CYB5R3 CYP2R1 CYP4V2 CYP51A1 CYRIA CYRIB CYYR1 D2HGDH DACT1 DAP3 DAPK1 DBNDD1 DBNDD2 DBNL DCAF4 DCTN1 DDIT4L DDX41 DDX51 DDX6 DEDD2 DENND2A DENND4B DENND6A DFFB DGKQ DGKZ DHCR7 DHDH DHRS7B DHRS9 DHTKD1 DHX37 DIP2A DIS3 DIS3L2 DLAT DLG2 DLX5 DMP1 DMTF1 DNAH5 DNAJB2 DNAJC24 DNAJC30 DNTTIP1 DOP1B DPCD DPM2 DPP3 DPY19L4 DRC8 DTNA DUS2 DUSP4 DYNLT1 E4F1 ECH1 EFNA4 EHMT1 EIF4EBP2 ELAC1 ELMO3 ELOVL1 EMCN EMILIN2 ENO4 ENOPH1 ENPEP ENPP4 ENPP5 EOMES EPB41L3 EPHA4 EPHX2 EPHX3 EPPK1 EPS15L1 EPS8L1 ERAP2 ERGIC3 ERI3 ERP44 EVI2B EVPL EXOC7 F2 FADS2 FAF1 FAM107A FAM110A FAM151B FAM177A1 FAM193B FAM234A FAM3C FANCC FASTK FBH1 FBLN2 FBXO16 FBXO17 FBXO25 FDPS FEM1B FERMT1 FGF12 FGF9 FGFR2 FGGY FHIP1A FHOD1 FKBP4 FKBP9 FLCN FLI1 FLNA FLRT2 FMO2 FMO5 FNDC5 FNIP1 FOCAD FOLH1 FOSL2 FTL FURIN FUT8 FXR2 G2E3 G6PC1 G6PC3 GALK1 GALNT15 GALNT4 GALNT7 GAS6 GATAD1 GCGR GCM1 GCN1 GCNT1 GDPD2 GDPD5 GFOD2 GFUS GHSR GIGYF1 GLCCI1 GLG1 GLIS2 GLUD1 GLYR1 GMDS GMPR GNAT2 GNE GPC5 GPD2 GPR65 GRB10 GRHL1 GRIN2D GRK5 GSAP GSDME GSG1 GSTCD GTF3C5 GTPBP3 GTSE1 GUCY2F GYG2 HADHA HAUS8 HCLS1 HDAC9 HDDC3 HELLS HERC1 HERC2 HERPUD1 HINFP HIP1 HIRIP3 HLA-DMB HMGN5 HNRNPUL2 HPCAL1 HPS1 HPS4 HS1BP3 HS3ST1 HSD17B11 HSD17B12 HSD17B13 HSD17B7 HSD3B1 HSF1 HSF2 HSPA5 HTRA2 HTT HUS1 HUWE1 HYAL1 HYCC1 IER2 IFI44 IFNK IFRD2 IFT140 IFT27 IGF2R IGFBP4 IGFL1 IGSF9 IL17RA IL36RN IL6ST IMMT INPP4A INPP5K INTS1 INVS IPO4 IQGAP3 IRAK4 IRF9 IRX4 ITGA3 ITGAV ITGBL1 ITM2C ITPR2 IVD JARID2 JMJD4 JMJD7 JUNB KATNIP KCNA6 KCNG2 KCNJ2 KCTD11 KCTD7 KDELR1 KDM1B KDM4B KDM6B KIAA0232 KIAA0586 KIF13A KIF13B KIF1B KIF7 KITLG KLHDC10 KLHL26 KLHL38 KLK7 KMT2A KSR1 LAMP2 LARGE2 LAS1L LCAT LCMT1 LCTL LEMD2 LENG8 LFNG LGALSL LGI2 LHFPL4 LHFPL6 LIMA1 LIN28A LMAN2 LMLN LMTK1 LPCAT1 LPCAT2 LPCAT4 LPIN1 LPP LRGUK LRP11 LRP1B LRRC14 LRRC43 LRRK2 LRRN4CL LSM10 LUC7L LY6G6C LYSMD2 MAFF MAN2C1 MAP2K2 MAPK13 MAPKAPK5 MAZ MBD5 MBL2 MBTPS2 MC2R MC4R MCF2L MCF2L2 MDN1 MDP1 MEAK7 MEIS2 METAP1 METTL1 METTL27 MFAP5 MFN2 MGLL MGRN1 MIB2 MICALL1 MICALL2 MICU1 MICU3 MIGA2 MINDY1 MINDY2 MIPEP MITD1 MMAB MMP15 MPG MPP3 MPRIP MRM1 MRPL33 MSX2 MTCH2 MTCL1 MTG1 MTMR4 MUTYH MYL6 MYO18A MYO1A MYO1E MYO6 MYO9B MZT1 N4BP1 NAA60 NAAA NAALAD2 NAALADL1 NABP2 NAGK NAIF1 NANOG NAP1L4 NARF NAT1 NAT9 NAXD NBAS NBEA NBEAL1 NCSTN NECTIN2 NENF NEO1 NFE2 NFIB NFRKB NFYC NGEF NGFR NID1 NLRX1 NMRAL1 NOS3 NPL NPTN NR2F6 NRBP1 NRBP2 NSD1 NSD2 NT5C3B NTMT1 NUBPL NUCB1 NUDT1 NUDT7 NUDT8 NUMBL NUP214 NUPR1 NUTF2 NXPE4 OCA2 ODF2 OGG1 OLFM2 OR12D2 OR6C68 ORC3 OS9 OSBP OSGEP OSGEPL1 OXNAD1 P2RX2 P2RY2 P3H1 PAAF1 PABPN1 PACRGL PAF1 PAK1 PARD3B PARP11 PARP14 PARP6 PATE1 PATL1 PCBD2 PCED1A PCGF1 PCM1 PCNX3 PCSK5 PCYT2 PDCD1LG2 PDLIM1 PEA15 PEF1 PEX11A PEX11G PFDN1 PFDN5 PFDN6 PFKFB3 PFKM PGAP3 PGAP6 PGLS PHETA1 PHF1 PHKB PHYH PICALM PIGS PIGV PINK1 PITX1 PKIA PLAAT1 PLAU PLBD2 PLCB3 PLEKHA5 PLOD3 PLPP5 PLSCR4 PLXNA3 PMS2 PNMA2 POLR3A POMK POU2AF1 POU3F3 PPIF PPP1R13B PPP1R21 PPP2R2C PPP2R3C PPT1 PRDM4 PRKCE PRKCG PRKN PRMT2 PROK2 PROM1 PRPH PRRC2B PRSS23 PRSS48 PRSS8 PRUNE2 PSAP PSMD11 PSME2 PSMG3 PTER PTK2 PTMS PTPMT1 PTPN20 PTPN5 PTPRA PTPRF PTTG1IP PUF60 PURB PUS1 PYCR3 PYROXD1 QSOX1 QTRT1 R3HDML RAB11FIP3 RAB15 RAB29 RAB3IL1 RAB8A RAD51B RAD54B RALY RAP1GAP RAP2B RAPGEF5 RBCK1 RBM19 RBM43 RBM45 RBM5 RBMS3 RCBTB1 RCCD1 RCE1 REEP1 RFC2 RFT1 RFX1 RFXAP RGP1 RGS7BP RILPL2 RNASET2 RNF111 RNF123 RNF214 RNLS RPS28 RPTOR RRM2B RRP36 RRP9 RSBN1L RTEL1 RTKN RTN4IP1 RUNDC3A S100A10 S100A3 SAFB SAMD1 SAMD3 SART3 SCAMP4 SCARB1 SCHIP1 SCIN SDF2L1 SEC16A SEC24C SEL1L3 SEMA3D SEMA5B SERPINB2 SERPINI1 SETMAR SFT2D2 SGO2 SGPL1 SGSM3 SH3BP5 SHPK SHROOM2 SIGLEC10 SIK3 SIPA1L1 SIRT4 SIRT5 SLC10A1 SLC11A2 SLC13A4 SLC16A7 SLC22A5 SLC25A29 SLC25A33 SLC25A40 SLC26A11 SLC27A2 SLC28A3 SLC35B1 SLC38A10 SLC39A11 SLC39A4 SLC39A5 SLC43A3 SLC44A1 SLC4A5 SLC52A2 SLC5A11 SLC6A20 SLCO1A2 SLCO2B1 SLITRK5 SMPD2 SMUG1 SMYD1 SMYD2 SNRNP48 SNX12 SNX19 SNX29 SNX8 SOBP SOX15 SOX4 SPART SREBF2 SRXN1 STAB1 STARD8 STBD1 STC1 STIMATE STK25 STK40 STMN1 STT3A STX3 STX4 STXBP2 STXBP4 STYK1 SUGP1 SULF2 SULT1A1 SUN2 SUN3 SUV39H2 SWSAP1 SYCE2 SYNGR1 SYNJ2 SYT13 SYT4 TAF1C TAGLN2 TATDN3 TBC1D30 TBCA TBX20 TCAF1 TCERG1 TCF12 TCF25 TCHHL1 TEAD1 TEC TECPR1 TEP1 TEX10 TFDP1 THEM4 THTPA TIAL1 TIMM44 TJAP1 TJP3 TLE5 TM9SF2 TMED10 TMED3 TMEM102 TMEM106C TMEM125 TMEM129 TMEM135 TMEM150C TMEM160 TMEM175 TMEM214 TMEM219 TMEM223 TMEM45B TMEM47 TMEM54 TMEM63A TMEM65 TMEM86B TMEM94 TMF1 TMLHE TMTC3 TNFAIP3 TNFRSF21 TNFSF8 TNIP1 TNIP2 TNNI3 TNRC6A TNS3 TNS4 TOMM40L TONSL TOP3A TOP3B TOR1AIP1 TPRA1 TRDMT1 TRERF1 TRIM17 TRIM56 TRMT44 TRPM2 TRPS1 TRPV5 TRRAP TSLIG1 TSPAN14 TTC6 TTF1 TTLL12 TTLL5 TTYH2 TUBAL3 TWSG1 TXNDC12 TYRO3 TYW2 UBASH3B UBE2B UBE3A UBE3C UBR4 UCK1 UFSP2 UGT1A6 UGT3A2 ULK3 UNC45A UNC50 UPK1A UPK2 URM1 USP19 USP20 USP24 USP9Y UTP23 VAMP4 VARS1 VASN VGLL1 VOPP1 VPS11 VPS13A VPS13C VPS13D VPS18 VPS33A VPS33B VPS36 VPS39 VSIG10 VWCE WASHC4 WBP1 WDR59 WDR5B WDR81 WFS1 WHR1 WIPF1 WWP2 XDH XPNPEP1 XRCC3 XXYLT1 ZBTB17 ZBTB18 ZBTB7B ZBTB8A ZC3H8 ZCCHC8 ZDHHC14 ZDHHC17 ZDHHC4 ZFYVE19 ZFYVE21 ZFYVE9 ZIC2 ZKSCAN7 ZMAT3 ZMYM1 ZMYM3 ZNF106 ZNF12 ZNF132 ZNF134 ZNF208 ZNF26 ZNF264 ZNF287 ZNF331 ZNF34 ZNF358 ZNF548 ZNF572 ZNF575 ZNF627 ZNF646 ZNF692 ZNF74 ZNF774 ZSWIM6 ZWILCH ZYG11B

Column: 12864_2014_6433_MOESM14_ESM.xls-Sheet1-Unnamed_11
Genes (860): ABCD4 ABHD16A ABHD6 ABTB1 ACAA1 ACADM ACSL1 ACSS1 ACTN1 ACTR3 ADIPOR2 ADNP ADPRS ADRB2 ADSL AFF1 AIMP1 AKAP8 ALDH7A1 ALG11 ALG3 ANKRD16 ANTKMT ANXA5 AP3D1 APC2 AQP11 ARAP1 ARG2 ARHGDIA ARMC8 ARPC1A ARPC2 ARPC5L ASCC2 ATP13A1 ATP1B3 ATP5F1A ATP5F1B ATP5F1C ATP5F1D ATP5F1E ATP5MC3 ATP5MF ATP5MG ATP5PB ATP5PD ATP5PO ATP6V0D1 ATP6V0D2 ATP6V0E1 ATP6V1D ATP6V1E1 ATXN7L3 AURKAIP1 B2M BAG1 BASP1 BCAP31 BCAS2 BCL2L1 BCL2L12 BCL7C BLOC1S2 BOK BOLA3 BOP1 BRK1 BTBD1 BTF3 BUD31 BZW2 C1QBP CACNA1H CALD1 CALM3 CANT1 CAPN5 CAPS CARS1 CCAR1 CCDC124 CCDC167 CCDC28A CCDC85C CCDC90B CCND2 CCNE1 CCNF CCT2 CCT4 CCT5 CCT8 CD19 CD2BP2 CD48 CDAN1 CDH1 CDK9 CELSR3 CENATAC CENPM CEPT1 CFL1 CHCHD2 CHD9 CHMP4B CHTOP CIAO2A CIAO2B CISD1 CLDN6 CLIP1 CLK4 CLTA CLTC CNPY2 COL27A1 COLGALT1 COMMD3 COMMD4 COMMD6 COP1 COPS3 COPS5 COPS8 COPZ1 COQ3 COX19 COX5A COX5B COX6B1 COX7A2 COXFA4 CRB3 CREBZF CRIPT CRLF3 CSNK1A1 CSTB CTCF CTPS1 CYB561D2 CYB5R1 CYC1 CYTH2 DAD1 DALRD3 DAZAP1 DCAF11 DCPS DCTN2 DCXR DDOST DDX1 DDX46 DFFA DHDDS DHRS11 DHX16 DIP2B DLL3 DLX3 DMAC2 DMAP1 DNAJA3 DNAJC11 DNAJC19 DNAJC25 DNAJC5 DNAJC8 DNPEP DPM1 DPM3 DPPA4 DPY19L1 DTYMK DYNLRB1 E2F6 ECE2 EDF1 EEF1D EEF1G EEF2 EFHD2 EFNA1 EGLN2 EIF2B3 EIF2B4 EIF3D EIF3F EIF3H EIF3K EIF4B EIF4EBP3 ELOB ELP3 EMC1 EMC2 EML2 ENOSF1 ENTPD4 EPHX1 EPN1 ERH ETFB EXOC3 EXOSC6 F11R FABP3 FADD FAM32A FANCA FANCI FARS2 FARSB FASTKD4 FAU FBXL12 FBXW12 FCF1 FDXR FEN1 FGFR4 FIGNL1 FIS1 FKBP2 FKBP3 FLNB FNBP4 FOLR1 FTH1 FUBP1 FUCA1 FUS FXR1 GABARAP GADD45GIP1 GAPDH GAPVD1 GCDH GCNT2 GDE1 GEMIN8 GGCX GJB3 GK5 GLA GLB1L GLOD4 GLRX3 GM2A GMIP GNAI2 GNG5 GNL3L GOT1 GPATCH11 GPATCH3 GPI GPR108 GPX4 GRB2 GRK2 GRK4 GSPT1 GTF2H4 GTF2H5 GTF2IRD1 H2AX H3-3A HACL2 HAGH HARS1 HCFC1R1 HDAC1 HDAC6 HECTD3 HMGB1 HMGCR HNRNPA1L2 HNRNPAB HNRNPDL HNRNPH1 HNRNPM HSBP1 HSDL1 HSP90AA1 HSPA8 HSPE1 HTATSF1 IDH1 IFI35 IK IL10RB IL18BP IL1RN ILF3 ILK IMP4 IMPDH2 INTS11 INTS5 ISCA2 ISCU ITFG1 ITGA5 ITGB3 IVNS1ABP JADE1 JRK JUND KCTD2 KEAP1 KHDC4 KHDRBS3 KIF1C KIFC1 KLC1 KLC2 KLHDC3 KLK5 KPNA6 KRI1 KRTCAP2 KRTCAP3 KYAT3 LAMTOR3 LANCL2 LAPTM4B LARS1 LDHB LGALS3BP LIG3 LOXL2 LRFN4 LRP5 LRRC41 LRRC47 LRRC8D LRRFIP1 LSM3 LSM6 LTBP3 MACF1 MACROH2A1 MAF1 MAGED1 MANBA MANF MAP3K1 MAT2A MBLAC1 MBOAT7 MDH2 MEAF6 MECR MED11 MED26 MED31 MED8 MERTK MESD METTL17 MFGE8 MGA MICOS10 MIEF1 MIX23 MOG MPV17 MRPL11 MRPL14 MRPL17 MRPL21 MRPL23 MRPL24 MRPL27 MRPL30 MRPL34 MRPL41 MRPL42 MRPL48 MRPL51 MRPL54 MRPS14 MRPS15 MRPS21 MRPS28 MRPS33 MS4A8 MSL1 MT2A MTA3 MTHFD1L MTMR14 MTSS1 MYL12A MYO15B NAA11 NAA38 NAP1L1 NAPG NARS1 NCDN NCLN NDUFA11 NDUFA12 NDUFA13 NDUFA2 NDUFA5 NDUFA7 NDUFB10 NDUFB2 NDUFB8 NDUFC1 NDUFC2 NDUFS2 NDUFS3 NDUFS5 NDUFS7 NDUFS8 NDUFV3 NECAP2 NFATC2IP NFE2L1 NFX1 NHEJ1 NLE1 NME1 NME4 NOC2L NOL6 NOL9 NOP14 NOP2 NOP53 NR2C2AP NRM NSFL1C NUCLEOLIN NUDCD3 NUDT3 NUDT5 ODF2L OGFOD1 OLA1 ORAI1 ORC1 OST4 OSTC OTUB1 OTULIN PAICS PALM PARP1 PCBP2 PCMT1 PCP2 PCSK7 PDAP1 PDCD6IP PDHB PDLIM7 PDZD11 PEDS1 PES1 PEX11B PGAM1 PGD PHB2 PHF12 PHF5A PHOSPHO1 PHPT1 PIGC PIGK PIGO PIGT PIN4 PIP4K2C PITPNM1 PKMYT1 PKP2 PLEKHG3 PLP2 PLPP2 PNKD PNPO POLDIP2 POLE POLR1D POLR3E POLR3F POLR3H POMT1 POMT2 POP1 POP4 PPIA PPIB PPID PPIL1 PPP1CA PPP1R16A PPP3CC PPP6R3 PRCC PRDX5 PREB PRELID1 PRELID3B PREP PRMT7 PRP4K PRPF38A PSENEN PSMA2 PSMA7 PSMB3 PSMB5 PSMB6 PSMC1 PSMC3 PSMD10 PSMD2 PSMD8 PSME1 PTCD3 PTGES3 PTMA PTPA PTPN9 PTS PUS10 QDPR RAB12 RAB14 RABEP2 RABEPK RABGGTA RAC1 RACK1 RAD54L RANBP1 RANBP10 RBM14 RBM47 RBM8A RBMX RBPJ RBX1 RCN3 REC8 RECQL4 RFNG RGS19 RHOT2 RINT1 RNASE1 RNASEH1 RNASEK RNF181 RNF4 ROMO1 RPA2 RPL10 RPL10A RPL11 RPL13 RPL13A RPL14 RPL15 RPL18 RPL18A RPL19 RPL21 RPL22 RPL22L1 RPL24 RPL26 RPL27 RPL27A RPL28 RPL29 RPL3 RPL30 RPL31 RPL32 RPL34 RPL35 RPL35A RPL36 RPL36A RPL36AL RPL37 RPL37A RPL38 RPL4 RPL5 RPL6 RPL7A RPL8 RPL9 RPLP0 RPLP1 RPN2 RPRD1A RPRD1B RPS10 RPS11 RPS12 RPS13 RPS14 RPS15 RPS15A RPS16 RPS17 RPS18 RPS20 RPS23 RPS24 RPS25 RPS27 RPS27A RPS29 RPS3 RPS3A RPS4X RPS4Y1 RPS5 RPS6 RPS6KC1 RPS7 RPS8 RPS9 RPSA RPUSD4 RRP12 RUVBL1 RWDD1 SCPEP1 SCUBE2 SCYL1 SDHAF1 SDHAF2 SDHB SDHC SDR39U1 SEC11A SEC61G SEPHS2 SERBP1 SERF1A SERF2 SERHL2 SERINC2 SERPINC1 SETD2 SF3A2 SF3B2 SF3B4 SF3B6 SFPQ SH3BP4 SHROOM3 SIKE1 SINHCAF SIRAL1 SIRAL2 SKA2 SLC20A1 SLC25A11 SLC25A3 SLC27A1 SLC29A2 SLC29A3 SLC2A3 SLC2A5 SLC2A8 SLC35B2 SLC35C1 SLC35F5 SLC39A14 SLC44A4 SLC66A1 SLC7A8 SLC8B1 SLC9A6 SLX4 SMAD4 SMARCAD1 SMARCB1 SMARCC1 SMARCE1 SMG5 SMN1 SNAPC1 SNRNP70 SNRPA SNRPC SNRPD2 SNRPD3 SNX2 SNX22 SNX3 SNX5 SPARC SPATA6 SPC24 SPCS2 SPEN SPG7 SPPL3 SPSB4 SQLE SRD5A1 SRF SRM SRP14 SRP68 SRRM2 SRSF1 SRSF11 SRSF2 SRSF3 SRSF5 SRSF7 SSBP1 SSR1 SSR2 SSR4 SSU72 ST6GALNAC1 STARD7 STARD9 STX16 STXBP5 SUCLG1 SUMO3 SUPT6H SYDE2 SYNGR2 SYS1 TACSTD2 TARS2 TBC1D17 TBC1D20 TBL3 TBX3 TCOF1 TECR TENT5A TEX2 TEX261 TFAP2C TFDP2 TFIP11 TGOLN2 THAP4 THRAP3 TIMCC TIMM10 TIMM13 TIMP2 TLCD1 TM9SF4 TMA7 TMBIM6 TMED1 TMEM11 TMEM126A TMEM139 TMEM147 TMEM14A TMEM161B TMEM208 TMEM237 TMEM39B TMEM41A TMEM87B TMEM97 TMSB10 TNPO2 TNPO3 TOMM20 TPM1 TPM3 TPM4 TPT1 TRAP1 TRAPPC1 TRAPPC2L TRIM27 TRMT10A TRMT2A TRMT5 TSC2 TSEN54 TUBA1B TUBGCP2 TUBGCP3 TXN2 U2AF1 U2AF1L4 UBA52 UBAC1 UBAP2 UBE2F UBE2G2 UBE2L3 UBE2M UBE2O UBXN1 UFC1 UFD1 UIMC1 UMPS UNK UQCRC1 UQCRC2 UQCRFS1 UQCRQ URB1 USE1 USP12 USP39 USP4 USP5 UTP6 VCP VKORC1 VMA21 VMA22 VPS29 WBP2 WDR77 WDR83OS WEE1 WWC1 XAB2 XPO7 XRCC5 YBEY YBX1 YIPF1 YKT6 YWHAQ ZACN ZBTB48 ZC3H13 ZDHHC16 ZDHHC9 ZFYVE27 ZMYM6 ZNF174 ZNF350 ZNF613 ZNF777 ZSCAN21

Column: 12864_2014_6433_MOESM15_ESM.xls-Bovine_vs_Human_Overlap_Genes-Table_S14_Gene_expression_overlap_between_species
Caption: in the bovine and human stage-specific modules (P < 10-4; Figure 5A, Additional file **15**)  Additional file 15: Table S14: Gene expression overlap between species. Spreadsheet 1: overlapped genes between bovine and human embryos; Spreadsheet 2: overlapped genes between bovine and mouse embryos. (XLS 135 KB)
Genes (489): ABHD3 ABI3BP ACAD11 ACVR1 ADAMTS18 ADGRA3 AFG2A AGPS AKT3 AKTIP ALDH18A1 ALKBH1 AMOT AMPD3 ANAPC1 ANKRA2 ANKRD46 ANKRD6 ANXA7 API5 APIP ARCN1 ARHGAP19 ARHGAP20 ARHGEF10 ARL1 ARL13B ARPP21 ASAP1 ASCC3 ASPM ATL1 ATP11B ATP2B1 ATP6V0A2 ATP8A1 ATRNL1 BBS7 BMP6 BTG4 C2CD5 CAMSAP1 CAPN7 CAPZA1 CARMIL1 CASP8AP2 CASTOR1 CBFB CBLB CCDC66 CCDC7 CCDC77 CCNA2 CCNG1 CCNYL1 CD302 CD47 CDC50B CDC7 CDK7 CDR2 CECR2 CENPH CENPK CEP120 CEP192 CEP57 CEP76 CEP78 CETN3 CHMP2B CHN1 CKAP5 CKS1B CLASP2 CLINT1 CLK3 CMKLR2 CNN3 COG6 COPB1 COPG2 CPM CPS1 CRPPA CSGALNACT2 CTCFL CTNNA1 DBT DCBLD2 DCK DCLRE1A DCP2 DCUN1D5 DDAH1 DDHD2 DDX43 DENND11 DGKB DHX36 DIRAS2 DNAJB4 DNAJC27 DPPA3 DPY30 DTWD1 DUSP19 DVL2 DYNC2H1 E2F5 E2F8 ECT2 EEPD1 EFHD1 EGF EHBP1 EIF2A EIF4E3 EIF4G2 ELMOD1 ENPP2 ENTR1 ENY2 EP400 EPB41L4B EPB41L5 EPSTI1 ERCC4 ERMP1 ESCO2 ETAA1 EXOSC9 FAM107B FAM124B FAM199X FAM8A1 FASTKD3 FBXO15 FBXO33 FBXO43 FBXO9 FECH FERMT2 FIG4 FRAT1 FRYL FZD3 GABBR2 GCH1 GET1 GLCE GNAI1 GNG4 GNPDA2 GOLT1B GPR137C GRIA1 GRIK2 GRM8 HACE1 HACL1 HDHD2 HECTD2 HIBADH HOOK1 HOOK2 HOXD8 HPS3 HSF2BP HSP90B1 HSPBAP1 HTATIP2 IARS1 ICE2 ID3 IMMP2L INSC IQCB1 IRAK2 IRF8 ISOC1 JMJD1C KANK2 KBTBD2 KBTBD3 KCNK13 KCNN2 KCTD3 KIAA0753 KIF15 KIF18A KIF20B KLHDC2 KLHL5 KLHL7 KMT2C LAMC1 LANCL1 LATS1 LCA5 LIN7C LMNB2 LONRF1 LONRF2 LRAT LRIG1 LRIG3 LRRC49 LYPLAL1 MAB21L1 MAD2L1 MAL2 MAP4K3 MAT2B MCCC1 MCUB MCUR1 MED21 MEGF11 MELK METTL9 MEX3C MGMT MIA2 MIA3 MKLN1 MKRN2 MLLT11 MMD MORF4L1 MRPS35 MSH5 MSL3 MTAP MTERF3 MTMR1 MTPAP MTRR NAE1 NAPEPLD NASP NAV2 NCOA5 NEDD4L NEIL3 NGLY1 NHSL1 NID2 NOAZFP NRAS NSMCE4A NUDT11 NUP133 NUP160 NUP35 NUP37 NUP43 NUP98 OCIAD1 OIP5 ORMDL1 OSBPL1A OSBPL9 PABIR2 PAN2 PAN3 PAPSS1 PARP16 PATJ PCBD1 PCGF2 PCGF6 PCMTD1 PCNA PCNP PCTP PDIA5 PDS5B PDZRN3 PELI1 PER2 PEX7 PFDN4 PFKFB2 PGGT1B PHOSPHO2 PHTF1 PI4KB PIBF1 PIGF PLAGL1 PLCH1 PLEKHA3 PLEKHF2 PLK3 PLXNC1 POC1B POC5 POGLUT2 POGZ POLB POLG2 POT1 PPFIA1 PPIP5K2 PPM1A PPM1B PPP1CB PPP6C PPWD1 PRC1 PRG4 PRIMPOL PRKACA PRKAR1A PRKCA PRKRA PSMD5 PSTPIP2 PTPRG QTMAN RAB27A RAB28 RABGAP1 RAD21 RAD9B RALYL RANBP2 RANBP9 RAP2C RBM44 RCHY1 REPIN1 REPS2 REXO2 RFLNB RHOQ RHOT1 RIC3 RIOX2 RMND5A RNF114 RNF14 RNF145 RNF19A RNFT1 RPGRIP1L RPIA RPL26L1 RRAGA RTKN2 RTTN RUMY1 S100PBP SACM1L SAP30 SASS6 SCCPDH SCFD1 SCLT1 SDCBP SEH1L SEMA4D SERP1 SFI1 SFT2D1 SGCE SH2B1 SIAE SIAH2 SKAP2 SLC18A2 SLC25A20 SLC25A21 SLC35A1 SLC35A3 SLC36A1 SLC38A6 SLC39A10 SLC39A12 SLC44A5 SLC49A4 SMAD1 SMAD5 SMC3 SNRPE SNX10 SNX14 SORBS1 SORBS2 SORCS3 SORL1 SOS1 SOX30 SP2 SPIRE1 SPPL2A SPTLC1 SRI SSX2IP STAG1 STRAP STX7 TAB1 TAF12 TAF2 TAFA4 TBC1D15 TBCK TBK1 TFG TGFBR1 THAP5 THOC7 TIPARP TLK2 TM9SF1 TMCC1 TMCC3 TMEM14C TMEM171 TMEM42 TMEM43 TMEM9B TMX3 TOP2B TP53INP1 TP63 TPK1 TRAK1 TRAK2 TRAPPC2 TRIM33 TRIM36 TRIM37 TRIM59 TRMT6 TSG101 TSGA10 TSPAN7 TTC16 TTC28 TTC32 TTLL1 TUB TUBE1 TWF1 TXNDC11 TXNDC5 TYW1 UBAC2 UBE2N UGDH UHRF2 UNC93B1 UPP2 USO1 USP1 USP22 USP25 UTP14A VPS13B VPS37A VPS50 VTA1 VWF WASF1 WASL WDFY1 WDR11 WDR20 WDR76 WTAP XPOT XPR1 YES1 YPEL5 ZBTB2 ZBTB21 ZDHHC7 ZHX2 ZMYND11 ZNF177 ZNF280D ZNF664 ZNG1B ZNRF2 ZPBP ZPBP2

Column: 12864_2014_6433_MOESM15_ESM.xls-Bovine_vs_Human_Overlap_Genes-Unnamed_1
Genes (91): ABHD2 ADAD1 AIMP2 AKR1C3 ARHGAP32 ARID1A ARID4A ARIH1 BARD1 BARHL2 BAZ1A BCORL1 BRCA2 BRPF1 CCDC15 CELF1 CLSPN CNNM2 CTDSPL CTNND1 DAAM1 DDX10 DIAPH2 EBF1 EPAS1 EPC1 FAM111B FAM161A FARP1 FOXO1 FOXO3 GATAD2B GFM2 GGNBP2 GNA11 GPATCH1 GPC6 GPR39 HMGXB4 IGF2BP3 INCA1 ING3 ISL1 ITSN2 KCTD13 LEF1 LIG1 LPIN2 LSM7 MAP2K6 MAPRE2 MED13L MED25 MRTFA MTF2 MTOR NCF2 NCOA1 NOS1AP PALM2AKAP2 PBX1 PIAS1 PPP1R12A PREX1 PSMD1 PWP1 RAB6B RABGAP1L RBM38 RPRD2 RRAGC SMC2 STK4 SUPT3H SYNM TADA2B TAF3 TAOK3 TBC1D1 TDRD5 TENT5C TMEM150B TRPC4AP UNC13C USP31 VGLL4 ZBTB43 ZMYND8 ZNF292 ZNF462 ZSCAN26

Column: 12864_2014_6433_MOESM15_ESM.xls-Bovine_vs_Human_Overlap_Genes-Unnamed_2
Genes (181): ABRAXAS2 ACO1 ADAR AGK AMBRA1 ANGPTL6 ANKRD13A ANO10 ARHGEF12 ARHGEF3 ARMC2 ASB8 ASNS ASTN2 ATP2B4 ATXN2 ATXN7 BLMH BNC1 BORCS5 BRD3 C5 CALCOCO2 CCDC146 CCDC91 CCDC92 CCNI2 CDK5 CHAF1A CHD7 CLIC4 CLOCK CNOT2 CPEB1 CPEB2 DCAF7 DCUN1D1 DEDD DISP1 DLST DNAH11 DNAJA4 DSN1 DTX2 DYRK1A ELF1 ELMO2 FAM114A2 FAM149A FEZ2 FLOT1 FMN1 FRMD3 FYN GARRE1 GDI2 GJA4 GKAP1 GNA12 GNG12 GOT2 HIF1A HMBOX1 HSD17B4 HSPA1A HSPA1L HVCN1 HYLS1 IP6K1 IRF6 IWS1 KCMF1 KCTD10 KIAA1958 KIF23 KTN1 LCOR LMBRD1 LYPD1 MCM3 MEPCE MGAT5 MIOS MKS1 MPHOSPH8 MRPL32 MYH15 MYLIP MYO9A NCAPH NHLRC2 NLRP5 NLRP8 NR3C2 NSD3 NUP93 OFD1 OGDHL OSBPL2 P2RY14 PACS1 PADI6 PATL2 PDK2 PDPK1 PELO PHACTR3 PHF21A PHF8 PITRM1 PIWIL3 PLAG1 PLEKHG1 POU2F1 PPP1R3C PRELID2 PTPRM RAPGEF1 RASSF3 RGS2 RHBDD1 RIOK1 RND1 RNF20 RNF216 SCAPER SEC22A SF3A1 SH3GL2 SLC6A5 SLIT3 SMARCA2 SMURF2 SNX9 STK24 STX18 STX6 SYTL3 TANC2 TAX1BP1 TBC1D10A TBC1D25 TBCEL TDRD1 THSD7A TLE6 TMEM63B TMEM74 TOMM34 TOMM70 TRAM2 TRIM68 TRIO TTK TTLL4 UBE2R2 UBXN4 UCHL3 ULK4 USP21 USP34 WDR41 WDR70 YBX2 ZBTB16 ZBTB38 ZBTB39 ZC3H18 ZCCHC7 ZCWPW1 ZEB1 ZMYM2 ZNF135 ZNF22 ZNF280B ZNF346 ZNF397 ZNF419 ZNF445 ZNF512 ZSCAN29

Column: 12864_2014_6433_MOESM15_ESM.xls-Bovine_vs_Human_Overlap_Genes-Unnamed_3
Genes (129): ABL2 ACACA ACAP2 ACP6 ACSL5 ADAM17 ADGRG2 ANK2 ANKRD17 ANKRD49 ANO5 ARFGEF2 ARFGEF3 ARHGAP22 ARL13A ATG2B ATL3 CADPS CCDC149 CD72 CDK13 CEP250 CEP55 CEP97 CLEC16A CNTNAP2 COMMD8 CREB5 CREBBP DENND10 DGKI DMXL1 DNA2 DNAJC13 DNAJC6 DRC9 DSCC1 ELAPOR2 EML4 ENPP1 EPS15 ETV6 EXOC2 FAM81A FBXO3 GIGYF2 GOLGA1 HEATR5B HELQ HSDL2 IGF1R IGSF22 ITGA4 ITGA6 KCTD9 KIF24 KIT KLHL8 LIMCH1 LMBRD2 LNX1 LYST MACC1 MAGI2 MAPK3 MDM4 MECOM MED7 MFN1 MYO5B MYOC NAA20 NCBP1 NDE1 NDUFAF1 NF1 NUCB2 NUP54 OSBPL6 PDE3A PDP1 PIK3R1 PJA2 PLRG1 PPP2R2B PPP4R4 PRDM5 PTCH1 PTPN14 RAB40C RAD18 RBBP5 RFX3 ROCK1 RYR2 SDK1 SERPINE1 SETDB2 SIDT2 SIX1 SKIC3 SLC12A7 SNRK SNX30 SRBD1 STK3 SVIL SWAP70 TFAP2B THRA TIMELESS TM2D2 TMEM106B TP53BP1 TTBK2 TTC23L TUBGCP5 USP8 VEZF1 VLDLR VRK1 WDFY3 WDR54 WNT5A ZMYM5 ZNF18 ZNF236 ZNF507 ZNF518B

Column: 12864_2014_6433_MOESM15_ESM.xls-Bovine_vs_Human_Overlap_Genes-Unnamed_4
Genes (33): AP1G1 ARL6IP1 ATF3 ATG4D BIRC5 EBNA1BP2 EIF5A EIF6 FBL LMNA MEA1 MED28 MED29 NOSIP NPLOC4 RBM4 RNF11 SAP30BP SCAMP3 SCNM1 SERTAD3 SLC39A3 SNRPB SNU13 SRR SRRD SUPT4H1 TIMM22 TTC4 UBE2C ULK1 WDR46 ZBTB9

Column: 12864_2014_6433_MOESM15_ESM.xls-Bovine_vs_Human_Overlap_Genes-Unnamed_5
Genes (22): ACY1 BCS1L CCT7 CSKMT DDB2 EXOSC5 LPCAT3 MBD3 MCRIP2 MRPL28 MRPS18A MRPS2 MYCL NOP56 PA2G4 PEX19 POC1A STK11IP SURF1 TOMM40 TUFM WDR24

Column: 12864_2014_6433_MOESM15_ESM.xls-Bovine_vs_Human_Overlap_Genes-Unnamed_6
Genes (61): AMD1 ANKHD1 ANKZF1 ARL4D ATF4 ATF7IP CASP3 CENPC CLP1 CTNNBL1 DDX49 DIABLO DIS3L DNAJB1 EDC3 ELL2 ELOA FLAD1 GATC GNL2 GPATCH4 GTF2F1 H2BC5 HGS HSPBP1 KLF17 KLHL15 KPNA2 LIAS LSM1 MAST3 MFSD2A MOAP1 MRPL20 NOL12 PDCD11 PDE12 PHF23 POLE3 POLH POLR1E POLR3D PPIG PPP1R10 PQBP1 RAD51 REEP5 RFXANK RPF2 RPS19 RRAS RSPH9 SLC25A25 SOCS7 STX5 TSR1 UHMK1 WDR74 WRAP53 ZC3H10 ZNF276

Column: 12864_2014_6433_MOESM15_ESM.xls-Bovine_vs_Human_Overlap_Genes-Unnamed_7
Genes (81): ABCB8 ABHD12 ABHD14B ACSF2 ADCK2 ALDH16A1 APEH ARL2 ARMC6 ASRGL1 ATP13A2 BSPRY CAPG CAPNS1 CDC123 CDC42EP4 CHMP4A CLN3 CLN6 COMT CTSA CYP2S1 DCTN5 DENND2D DHRS3 DRG2 ENO1 EXOSC4 GABBR1 HK1 HKDC1 HMGA1 KCTD15 KRT18 KRT8 LPAR2 LRPAP1 LSM4 MCM5 MDK MTX1 MUL1 MYBL2 NEDD8 NUBP2 OXA1L PDXK PEPD PFKL PHLDB3 PICK1 PIGQ PIN1 PLTP PMPCA POLD1 POLD4 PPP1R14A PPP5C PRDX1 PRR13 PSMB7 PXMP4 RER1 RHOC RPS19BP1 RPS2 RUSC1 SHARPIN SLC44A2 SLC4A2 SLC68A1 STRN4 TLE3 TMEM177 TREX1 UPP1 VPS25 WDR4 XRCC6 YDJC

Column: 12864_2014_6433_MOESM15_ESM.xls-Bovine_vs_Human_Overlap_Genes-Unnamed_8
Genes (63): AARS2 ACP3 AIF1L AKR1A1 ANAPC5 ARRB2 CHGA CIAO1 CNNM3 COQ9 CORO1B COX4I1 CTSL DBNL DEDD2 DENND4B DPM2 DUS2 EFNA4 ELOVL1 ERGIC3 ERI3 EXOC7 FBXO17 GALK1 GTF3C5 HADHA JMJD4 MAP2K2 METTL27 MRM1 MYL6 NARF NCSTN NECTIN2 NT5C3B NUCB1 NUDT1 OSGEP PEF1 PINK1 PITX1 PLAU PSAP PSME2 PSMG3 PYCR3 RAB15 SLC25A29 SMUG1 STBD1 STMN1 SULT1A1 TAGLN2 TIMM44 TMED3 TMEM54 TOP3B TYRO3 URM1 VARS1 WBP1 XRCC3

Column: 12864_2014_6433_MOESM15_ESM.xls-Bovine_vs_Human_Overlap_Genes-Unnamed_9
Genes (127): AKAP8 ANXA5 ARPC5L AURKAIP1 BAG1 BUD31 BZW2 CCNE1 CD2BP2 CHCHD2 CLK4 COPS5 CRIPT CRLF3 DFFA DHDDS DNAJC8 EEF1G EEF2 EGLN2 EIF3D EIF3F EIF3K F11R FAM32A FAU FIS1 FUBP1 FUS GABARAP GPATCH11 GPATCH3 GPX4 GRB2 HARS1 HDAC1 HNRNPAB HNRNPDL HNRNPM IMP4 INTS11 ITGA5 KRI1 MAT2A MED26 MED31 MRPL21 MRPL41 MRPS15 NDUFA13 NDUFA2 NDUFS2 NFATC2IP NFX1 NOC2L NOP2 NOP53 NUCLEOLIN PCBP2 PHF5A PHOSPHO1 PLPP2 POLR3F POLR3H PPP1CA PRCC PREB PRP4K PRPF38A PSMD8 RAB12 RACK1 RAD54L RBM14 RBM8A RBMX RHOT2 RNF4 RPL13A RPL18 RPL18A RPL28 RPL3 RPL35 RPL35A RPL36 RPL8 RPLP0 RPRD1B RPS10 RPS13 RPS15 RPS16 RPS20 RPS27 RPS29 RPS5 RPS8 RRP12 RWDD1 SDHAF1 SETD2 SF3B2 SFPQ SIKE1 SLC20A1 SLC25A3 SLC2A3 SMG5 SNRPC SNRPD3 SRP14 SUPT6H TBC1D17 TGOLN2 THRAP3 TMBIM6 TMEM11 TMEM208 U2AF1 UBXN1 USP12 VCP VKORC1 YBX1 YKT6 ZNF350

Column: 12864_2014_6433_MOESM15_ESM.xls-Bovine_vs_Human_Overlap_Genes-Unnamed_10
Genes (152): ABHD6 ACADM ADSL AIMP1 ALG11 ARPC1A ATP1B3 ATP5F1B ATP5F1E ATP5MF ATP5MG ATP5PB ATP5PD ATP5PO ATP6V0D2 BASP1 BCAS2 BLOC1S2 BOLA3 C1QBP CCDC90B CCT2 CCT4 CCT5 CENATAC CIAO2A CLIP1 COMMD3 COP1 COQ3 COX5A COXFA4 CREBZF CSNK1A1 CYC1 DAD1 DAZAP1 DCTN2 DNAJC19 DNAJC25 DPM1 DPPA4 DPY19L1 ELOB ENOSF1 FCF1 FKBP3 FOLR1 FTH1 GADD45GIP1 GDE1 GLRX3 GTF2H5 HACL2 HNRNPH1 HSPE1 ISCA2 ISCU ITFG1 JADE1 KYAT3 LANCL2 LDHB LSM3 LSM6 MACF1 MACROH2A1 MAP3K1 MRPL27 MRPL30 MRPL42 MRPL51 MRPS28 MRPS33 MTHFD1L MYL12A NAPG NARS1 NDUFA12 NDUFA5 NDUFA7 NDUFB2 NDUFC2 NDUFS5 NME1 NME4 NUDT5 OLA1 OSTC PAICS PDHB PGAM1 PIGK PIN4 PLP2 POP4 PPID PRELID1 PTS RAB14 RANBP1 RBM47 RNASEH1 RPL11 RPL14 RPL21 RPL22 RPL24 RPL26 RPL27 RPL31 RPL32 RPL34 RPL36AL RPL37 RPL5 RPL9 RPN2 RPRD1A RPS12 RPS15A RPS23 RPS24 RPS25 RPS27A RPS3A RPS4X RPS7 SCPEP1 SDHC SERBP1 SMARCAD1 SMARCE1 SNRPD2 SNX2 SNX3 SPARC SSBP1 ST6GALNAC1 SUCLG1 SUMO3 TFDP2 TIMCC TOMM20 TPM3 TRIM27 UBA52 UMPS UQCRFS1 UQCRQ WEE1 XRCC5

Column: 12864_2014_6433_MOESM15_ESM.xls-Bovine_vs_Human_Overlap_Genes-Unnamed_11
Genes (70): AP3D1 ARAP1 ARPC2 ASCC2 ATP6V1E1 BCAP31 BOP1 CCDC124 CFL1 CNPY2 COL27A1 COMMD4 COPZ1 CRB3 CYB561D2 DCAF11 DTYMK ECE2 EEF1D EIF2B3 EIF2B4 EIF4EBP3 FASTKD4 GAPDH HMGB1 ITGB3 LRFN4 MAF1 MRPL11 MRPL14 MRPL17 MRPL24 NCLN NDUFS7 OTUB1 PALM PDAP1 PDZD11 PNPO PPIL1 PRMT7 PSMB5 RCN3 RNASE1 ROMO1 RPL13 RPL4 RPL6 RPS18 RPS9 RPSA SDHAF2 SERF2 SLC35B2 SLC44A4 SLC66A1 SLC8B1 SNRPA SPC24 SSU72 SYNGR2 TECR THAP4 TIMM13 TRAPPC2L TSEN54 UFD1 UQCRC1 WDR77 ZACN

Column: 12864_2014_6433_MOESM15_ESM.xls-Bovine_vs_Mouse_Overlap_Genes-Table_S14_Gene_expression_overlaps_between_species
Genes (741): ABHD17C ABHD3 ABI3BP ACCSL ACSL3 ACTR8 ACVR1 ACVR1B ADAM10 ADAMTS17 ADD3 ADGRA3 AFAP1L1 AFAP1L2 AFDN AGPS AGTPBP1 AHSA1 AKAP11 AKAP6 AKAP9 ALDH18A1 ALMS1 AMFR AMPD3 ANAPC1 ANAPC4 ANK3 ANKRA2 ANKRD40 ANKRD6 ANKS1B ANLN AP1S2 APBB2 APEX2 APH1B APIP APLF APOBEC2 ARCN1 ARHGAP17 ARHGAP19 ARHGEF10 ARHGEF28 ARID2 ARL1 ARL13B ARMC1 ARRDC2 ARSB ASAP1 ASF1B ATF6 ATL1 ATL2 ATP1B1 ATP2B1 ATP2C2 ATP6V0A2 ATP6V1B2 ATP6V1C1 ATP8A1 ATRNL1 ATXN1L AURKC BACE2 BANP BAZ1B BBS7 BCL9 BET1 BICC1 BIRC3 BLCAP BLM BLVRA BMAL1 BPGM BPHL BRCA1 BRD7 BTBD10 BTG4 C2CD5 CACNA2D1 CACNA2D3 CAMSAP1 CAMTA1 CAPN7 CARMIL1 CASP8AP2 CCDC85A CCNB2 CCNY CCNYL1 CCSER2 CD99L2 CDC26 CDC40 CDC42SE2 CDC50B CDCA3 CDH3 CDK2AP2 CDKL5 CECR2 CENPH CENPU CENPV CEP135 CEP192 CEP44 CEP78 CERT1 CETN3 CFTR CHD4 CHMP2B CHMP5 CHN1 CIB1 CILK1 CIZ1 CKAP2 CKAP5 CKS1B CLASP2 CLCC1 CLINT1 CLK2 CLK3 CLTRN CMAS CMC1 CMPK1 CNN3 CNOT6L CNOT7 COG3 COG5 COG6 COPA COPB1 COPG2 COQ10B COQ2 CPB1 CPOX CPS1 CPT2 CRK CRKL CSNK2A1 CSNK2A2 CSNK2B CSTF2 CTNNA1 CTNNAL1 CTNNB1 CUL4A CUL4B CYB561A3 CYB5B DCBLD2 DCLK2 DCLRE1A DCP1A DCUN1D5 DENND11 DHX36 DICER1 DIRAS2 DLG1 DLG5 DNAAF10 DNAJC18 DNMBP DNMT1 DOCK5 DOCK7 DOCK9 DOK4 DONSON DPY30 DRAP1 DSE DSTYK DTWD1 DUSP7 DVL2 DYNC1I1 E2F5 EDC4 EDEM1 EDEM2 EEPD1 EFNB1 EGF EHBP1 EIF4E3 ELK1 ELOVL4 ELP4 ENPP2 ENTPD5 ENY2 EP400 EPB41L2 EPB41L5 EPHA6 EPHA7 ERMP1 ERRFI1 ESPL1 ETFA EXOC4 EXT2 FABP5 FAM107B FAM110B FAM124B FAM171A1 FAM76B FANCD2 FBXL4 FBXO21 FBXO32 FBXO43 FBXO9 FBXW7 FECH FER FERMT2 FKBP5 FNBP1L FPGT FRYL FSTL1 FZD3 G3BP2 GALC GALNT11 GAS2L3 GCH1 GCLC GDF9 GDPD1 GIPC2 GLCE GLE1 GLTP GMCL1 GNAI1 GNB1 GNG4 GNPDA2 GOLPH3L GORASP2 GPR137C GPR155 GPT2 GRM1 GRM8 GTF2H3 H1-8 HACD1 HACD2 HACE1 HAUS4 HECTD2 HERPUD2 HEY2 HHAT HIBADH HIPK2 HOMER2 HOOK1 HOOK2 HOXD1 HPS3 HPS5 HSCB HSF2BP HSP90B1 HSPA14 HSPBAP1 IARS1 ICA1 ICE2 IFT57 IFT80 INSIG1 INTS9 IQCB1 IRAG2 IRF8 ISL2 JAGN1 JAK1 KALRN KANK2 KATNAL1 KBTBD3 KBTBD7 KBTBD8 KCNK13 KCNMA1 KCNN2 KCTD5 KIAA0753 KIAA1549 KIF20B KIF4A KIF5C KIZ KLF11 KLHDC2 KLHL18 KLHL25 KLHL27 KLHL32 KMT2C KPNA7 KRAS LAMC1 LAMC2 LCA5 LEPROT LIG4 LINGO2 LLGL2 LONRF1 LONRF2 LRBA LRIG1 LRIG3 LRP6 LRRC40 LRRC49 LRRC8B LSM11 LSM14B LZTFL1 MAB21L1 MAD2L1 MAN2A1 MAP2K1 MAP4K5 MAP9 MAPK8 MAPRE3 MARVELD2 MAT2B MBD4 MCM2 MCM4 MCM9 MCUB MCUR1 ME2 MED10 MED20 MED21 METTL9 MFAP1 MFSD6 MIA2 MIER2 MINDY3 MKLN1 MKNK1 MLF1 MLLT11 MMD MMUT MORF4L2 MOS MPDZ MPHOSPH9 MSH2 MSH3 MSH5 MSL3 MTBP MTERF1 MTPAP MUC15 MUSK MYD88 MYNN MYO1D NAA30 NAA35 NADK NAE1 NAV2 NBR1 NCKAP1 NCOA6 NEDD1 NEDD4 NEDD4L NEIL3 NEK4 NGLY1 NHSL1 NOAZFP NOTCH1 NPC1 NQO1 NR2C1 NRAS NRG3 NUDCD1 NUMB NUP35 NUP37 NUP88 OAF OPA1 ORMDL1 OSBPL1A PABIR2 PALB2 PALS1 PAN3 PAPSS1 PARP12 PATJ PCBD1 PCNA PDCD2L PDCD7 PDE4DIP PDE8A PDIA5 PDK1 PDK3 PDS5B PDZRN3 PELI1 PEX7 PFDN4 PGGT1B PGM2L1 PHC2 PHF11 PHF13 PHLPP2 PHOSPHO2 PHTF1 PIBF1 PIGF PIGU PIH1D2 PIP5K1C PIWIL1 PLAA PLEKHA3 PLEKHB2 PLSCR3 PLXNC1 POGLUT2 POLE2 POLR2C POT1 PPARD PPFIA1 PPM1B PPP1CB PPP2R1A PPP2R1B PPP2R5A PPP2R5E PPTC7 PPWD1 PRC1 PRDM13 PRDM2 PRIMPOL PRKACA PRKACB PRKAR1A PSMD9 PSMG1 PSTPIP2 PTPRG PYGO1 QTMAN RAB11A RAB27A RAB2A RAB3GAP1 RABGAP1 RAD1 RAD51C RAE1 RAF1 RALA RALGAPB RALGPS2 RALYL RAP1B RAP1GDS1 RAP2A RAPGEF4 RASSF8 RAVER1 RCHY1 RCN2 RDX REPIN1 REPS1 RERG REXO2 RHOBTB1 RHOF RHOQ RHOT1 RIC1 RICTOR RIMS1 RIMS2 RIPK1 RNF10 RNF114 RNF126 RNF130 RNF14 RNF145 RNF19A RNF34 RNF38 RPGRIP1L RRAGA RTTN RUBCN RUMY1 RYK SAMD8 SAP30 SCAF1 SCAP SCFD1 SCLT1 SCML2 SCYL2 SDCBP SEC13 SEC23A SEC31A SEC61B SECISBP2 SEMA3A SEMA4D SETD1A SETD6 SFT2D1 SH3KBP1 SHC1 SIAE SIAH2 SIN3A SIPA1L2 SKAP2 SLC17A5 SLC18A2 SLC25A16 SLC28A1 SLC30A9 SLC31A2 SLC35A1 SLC35B3 SLC36A1 SLC39A10 SLC41A2 SLC44A5 SLC4A7 SLC75A1 SLC7A2 SLC9A4 SMAD1 SMAD5 SMAGP SMC3 SMC4 SMYD3 SNAP29 SNAPIN SNCA SNX14 SOCS5 SOCS6 SORBS1 SORBS2 SORCS3 SORL1 SORT1 SPIRE1 SPTBN1 SPTLC1 SRI SS18 SSH3 ST8SIA6 STAG1 STAT3 STOML2 STT3B STX7 STXBP5L SUCLG2 SUPV3L1 SUSD3 SYNE2 SYPL1 TACC1 TADA2A TADA3 TAF15 TAL1 TANK TARS3 TBC1D14 TBC1D15 TBCE TBCK TBK1 TBL1XR1 TCEA1 TCF7 TCL1A TDRKH TENT4A TERB1 TESC TET3 TEX14 TGFBRAP1 THBS4 TIPARP TM7SF3 TMC7 TMCC1 TMCC3 TMEM109 TMEM128 TMEM131L TMEM134 TMEM168 TMEM171 TMEM181 TMEM201 TMEM38B TMEM39A TMEM42 TMEM9B TMTC2 TNIK TNK2 TNPO1 TOP2B TOR1A TP53INP1 TP63 TPD52L2 TPK1 TPX2 TRAF7 TRAFD1 TRAM1L1 TRAPPC2 TRAPPC3 TRIM36 TRIM37 TRIM59 TRIP12 TRMT11 TRNAU1AP TROAP TRPC5 TSG101 TSGA10 TSHZ1 TSPAN3 TSPAN5 TTC17 TUB TUBB3 TUBE1 TUBG2 TXNDC11 TXNDC5 UBAC2 UBE2D1 UBE2D3 UBE2H UBE2I UBR2 UBXN2B UGGT2 UHRF1 USO1 USP15 USP28 USP45 USP53 VCL VIRMA VPS13B VPS37A VPS50 VPS72 VTA1 WASF1 WASL WDHD1 WDR11 WDR19 WDR20 WDR26 WDR47 XRCC2 XRCC4 YAF2 YES1 YIPF5 YPEL5 ZBTB2 ZBTB21 ZC4H2 ZDHHC18 ZMYND11 ZNF436 ZNF606 ZNF664 ZNF76 ZNF830 ZP2 ZUP1
